Source: Rummagene, which extracts columns of genes from supplementary tables. Genes are given as human symbols even where the study used another organism, and not in the table's order.

Genes (8): ATF4 SREBF1 STAT3 CREB1 FOXO1 GLI1 SMAD2 EPAS1
Column: elife-91260.nxml-Table_1-Upstream_regulator

Paper: PMC11361708
